Source: Rummagene, which extracts columns of genes from supplementary tables. Genes are given as human symbols even where the study used another organism, and not in the table's order.

Genes (6): SIRT1 SIRT2 SIRT3 SIRT4 SIRT5 SIRT6
Column: ijms-23-15119.nxml--Name
Caption: inhibitors are presented in the last section of this review and are summarized in **Table 2**  The role of sirtuins in GC and known factors regulating their activitySIRT1synthetic: S17834, SRT1720;SIRT2SIRT3synthetic: acetyl-CPS1,1,4-DHP derivative;SIRT4synthetic: DMS-CPS, HMG-CPS1, acetyl-CPS1;SIRT5synthetic: succinyl peptide, DMS-CPS, HMG-CPS1, UBCS039;SIRT6synthetic: tempol, copper-zinc superoxide dismutase (SOD1) mimetic, pyrrole (1,2a) quinoxaline derivative, UBCS039;

Paper: PMC9737976
